Source: Rummagene, which extracts columns of genes from supplementary tables. Genes are given as human symbols even where the study used another organism, and not in the table's order.

Genes (913): PDZRN4, ASPSCR1, COL4A1, TMC5, OGFR, FOSL2, SAMD12, JCHAIN, NYX, MMP23B, MAL, NRGN, LAMA5, POFUT4, AGO2, KEL, MPPED1, HMOX1, IFITM2, SLC46A2, EEF2K, FKBP10, CPZ, SLC30A10, UACA, IL2RG, EFEMP1, IFITM1, CELSR3, SOAT1, CD34, CHAC1, FBXW4, BMP5, YPEL1, FHL1, CACNA1I, SHCBP1, DSP, ASS1, NPC1, SDC4, ADRB2, VEGFC, RELN, SKP1, DCHS1, MAPKAPK3, VGLL3, ADGRA1, MET, CD44, PTGR2, FBLN5, PCSK2, ABCA3, NAAA, ADCYAP1R1, LRRC8C, RPS27A, MIS18BP1, CREM, CENPF, CPE, ACP1, FYB1, COL5A1, SLITRK6, USP53, GTF2H5, GSDMA, SLBP, PLAC8, MTUS1, KAT2A, SLC1A6, DDHD1, STEAP3, PRKCB, SUSD4, CYGB, MYORG, SPARC, MECR, LACTB, TSPAN32, DDB1, SCARA5, C5AR2, BNIP3L, CENPE, BUB1, RPS6KL1, CPAMD8, SERPINF1, LRP2, TRPC1, CYBB, CUEDC1, SYBU, CTLA4, NMI, KPNA2, CEP55, WNT7A, MX1, SHISA3, DRAM1, GPM6B, CA13, MYH15, SHISA2, RGN, NRBP2, PLVAP, LRATD1, ABCA6, KIAA1755, COL3A1, HCK, STAB2, LIPM, CCND1, PDGFRA, SLIT3, ZNFX1, LPIN1, LY96, THBS1, THNSL1, RTN4RL1, ECE1, TMEM106A, KCNN2, ADAM8, TNNC1, OTUD1, CISH, OASL, DCLK3, SRGN, DSCAM, TNRC6B, USP44, IFITM3, SLC5A8, NFKBIA, IFIT5, DNAJA1, NXN, ICA1, CTSS, PCDHAC2, KRT19, DST, TMEFF2, HBA2, NPTX2, SCARB2, BDH1, RPS24, MTFR2, NUDT5, ADK, HELZ2, BUB1B, PLAGL1, IGFBP2, TRAF3IP2, ATP1A1, CLIP1, RPL19, MCF2L, FOXM1, ARHGAP22, GINM1, PHF19, PLAU, RRM2, TIMP4, VLDLR, PRELID2, GALNT15, CCL3, WWC2, ABL2, FKBP5, CD164, RAMP2, PLEKHO1, ARHGAP25, PDK4, PSD, ARRDC3, STK17A, SH3RF3, CRYM, RND2, TCIRG1, EDN2, PDGFRL, TTN, RNF135, NTN4, PCBD1, DNAH5, ACSL4, CLTCL1, COL11A1, NFKBIZ, ZC3HAV1, MYOZ1, APBB1IP, SLC35D1, CCDC125, GP1BA, GCH1, RAMP3, SNTN, LRRN3, GPR160, DENND2C, MN1, FGF12, CEP57L1, DDX60, BATF3, MYO1G, OGN, MSL2, FN1, GBE1, RDH10, FAT2, CAP2, DCUN1D2, EYA2, IGF1, PLTP, ENPP4, COL1A2, SPACA9, DPY19L3, NELL2, PGF, PLS3, KIF15, NEO1, FSTL1, NT5E, WIF1, PYURF, PDE2A, SYT1, C1S, MXRA8, ATF3, RACGAP1, EPB42, TC2N, LTA4H, SELP, ZBTB47, SLC16A7, NPDC1, FMN1, GK5, SFTPA1, EIF3H, FBXO3, NOTUM, ADAP2, NDUFA12, RAB11FIP5, AFG2A, B4GALNT3, MAPK11, EPHB2, COXFA4, DNAH9, NUAK1, ECRG4, G0S2, TPRA1, MTMR10, PROZ, CXCR4, PRSS35, TRPM6, MMP15, MMRN2, FANCB, SEMA4A, WBP4, AK2, TPRN, SLCO2B1, COL4A2, TFDP2, APOD, TUBB1, DUSP1, TLCD3A, NPAS2, RPL35, HSPH1, AGRN, SLC9D1, RGS2, STAT1, MCM10, RPL38, STOML1, SAMD9L, ANKS4B, MFAP5, UQCC5, HBE1, TSC22D3, WDR35, LPL, CSF3R, LPCAT3, ABCB6, STK17B, SMC4, ADAMTS12, TDRD7, SNX25, EPSTI1, MYO10, RAI14, KCNS1, ZBTB16, PIGQ, NCF2, ECT2, CHAD, CYSLTR2, SPI1, RAC3, GFI1B, ATP11A, ADAMTS17, ITGB2, PTX3, KBTBD11, RIGI, PRELP, FABP7, FNBP1L, NMRK2, HSPA1A, PHACTR2, AIMP1, SLC7A6, APCDD1L, TLR7, ABCA9, CADM3, KCNF1, RASD1, POLE3, RSPO3, CSRNP1, NOX4, ALDH9A1, FBN2, SIPA1L2, ARHGAP35, NCF1, FMNL2, PDLIM5, ARHGAP32, LRATD2, PAQR7, SPOCK3, SLC7A2, ARSG, RASSF9, NSD2, OSER1, DEPTOR, CCL19, NIPAL4, CCDC92, TNNI2, RPL10A, PTPN14, EPDR1, ETV7, HOPX, SLC30A1, PCSK5, DTX3L, C3AR1, SOX6, CEBPD, RBM38, BARD1, RPS21, LDAF1, EFNA1, C1QB, FBH1, DOP1B, MAP3K8, CRISPLD2, TRIM35, CERS6, SAMHD1, LRRC17, ORC3, RAB20, PDIA5, RECK, TLL1, GNAI1, EEF1A2, BMX, AOAH, VPS13B, TDRD6, IL18R1, VCAN, RHAG, DLL4, ENPP3, NCOA4, MFAP2, IRF7, SLC4A4, VCAM1, PARP9, F5, RPS12, CTDSPL, CYP2D6, DMD, SYTL5, ANK1, SLC27A1, FBLN2, DEPDC1, ARG2, MYO1F, PTK2B, ADAR, ENO4, MITD1, HBM, LAMB1, ADGRE2, KCNJ8, SYNM, RPL37A, PTPRU, HEY1, ANO3, TFRC, MKRN2, RNF223, IGSF6, DUSP22, KBTBD3, LACTB2, LRP4, LDLRAD4, MAFB, S1PR1, TMEM156, VSIG4, HTRA3, PHTF2, SAT1, DNAJB1, CDC42, PSMD10, DOCK2, ELAVL4, DCXR, HTR1B, MAOB, LRRC1, PIM3, EPS8, ING1, SH3BP5, CIP2A, MGP, B3GNT2, ISM2, LPCAT2, FNDC1, ATP5F1D, SLC29A1, LHFPL6, SLC71A2, SYNPO2, ZDHHC2, LIMCH1, TGM1, CCL5, LMNB1, FUT7, GPR34, GLIPR1, EXOSC1, ELAPOR2, PDPN, PLEKHG1, SCUBE2, SULF2, ADIPOQ, EVI2B, MECOM, CA2, DENND2D, CD274, TGFB3, CCL4, TP53I11, HAS2, SH3TC2, SGSM3, TFEC, COL21A1, MAGI1, IFNGR1, CYB5R3, TNFRSF11B, SGCG, LUM, LAMA4, PSTPIP1, SLC35E4, SLC4A11, PRKAR1B, LRRN2, MMP2, NFIL3, HRH3, DKK2, TOX3, VSNL1, KLF15, GAS2L3, CPT1A, FOS, FLT1, MGST2, CAPRIN2, ATP5F1E, SEMA3D, ANKRD10, ADAM23, LDB1, SMC2, FGL1, MYOM3, CA4, SUSD3, JPH1, CYTIP, SPAM1, USP18, MDFIC, ALDOB, RBL1, SH3BGRL, CMTM7, EPS8L2, UQCRB, ANKRD22, SLC38A2, IL18RAP, ARNT2, ESCO2, GRB10, SUCNR1, DCN, TENM4, STMN2, RPS4X, CMTR1, IFI35, SPTB, KREMEN1, LCP2, ITGA4, CENPC, NCAPH, PTPN6, SLC7A3, FGFR1, APOA1, RSAD2, FSCN1, GPR141, GMIP, IGF2BP3, COLEC10, MDM2, LCA5L, SLC35B3, HHEX, CMPK2, IKBKE, MERTK, VASH1, KIT, STAB1, PROSER2, CMTR2, AURKA, LITAF, TNFRSF6B, SPRY1, FECH, IGSF3, ACTA1, S1PR3, RPS3A, GLT8D2, PROM1, ASPG, DUSP10, RASGEF1A, FAM171A1, SNX30, VSTM4, SEMA6A, CCR5, SMTNL2, SMPD4, ADGRG3, PARP12, CTSC, INF2, OLFML1, DIPK1B, SLC12A5, ACSL6, ABAT, ADAMTS1, DHRS13, SLC2A5, F2RL2, TMOD4, TMC7, LDHB, MANSC1, BAG5, ADD2, SOX18, ANO8, EEF1D, RAPGEF5, ACER2, MARCHF1, WNK4, TRIM46, BTK, ADGRG1, IL2RB, UNC13D, FNDC5, LRRC8A, STARD3NL, UTRN, UBR2, ARHGEF4, TNXB, PDK1, PRC1, SPATS2, KRT23, IFIH1, LCLAT1, ITPK1, SCPEP1, FUCA2, NARF, NT5C3A, SLC25A4, TES, SIDT1, ASPN, NDC80, MXRA5, FMN2, FBLIM1, H1-0, WNT2B, TMCC3, DOCK11, TLE4, NPHP1, ABI3, ITGA8, GP5, EDN1, SRPK1, PID1, DHX58, EGR1, RPS8, RFFL, FMNL1, MAMDC2, IL13RA1, CTSB, CNDP2, IL13RA2, DENND11, DYNLT2B, SBNO2, TSPAN18, CCDC80, TNIP3, CDHR3, MMP11, SFRP1, GSTT1, STOM, EPB41, THY1, SLC6A2, SPIDR, NPNT, DNASE2B, OMG, IL4I1, MARCO, FRAS1, COMP, FNIP1, PERP, PRDM1, FAM3D, CKB, EXT1, CARS1, LMOD1, SLC11A1, PLK1, SOCS1, CXCR6, DPP10, RSPO1, FAM13A, OAF, AEN, CDH13, IL17RA, P2RY14, TLN2, SNAI2, KLF6, GLB1L, ZBTB18, CNTN1, CDK1, DPT, DPYSL3, IL33R, COL1A1, NT5DC2, NFS1, IGF2BP2, LAMC1, SHANK2, FMOD, MRC2, DGKD, ZP1, CDH11, UBE2J1, KCNQ1, ELN, WHAMM, PPARG, SERPINI1, GPR137B, TDRP, SGCB, TTPA, MISP, GSTP1, FBLN1, SCIN, TLR4, LCP1, ERCC1, ACVR2A, CKAP2, PTPRF, WNT16, B3GNT7, ADCY8, ENTPD2, RPL39, HPX, SERPINB10, IL21R, ZNF366, TMEM117, SHC4, MAST2, HS3ST5, KIF20B, TYRP1, P2RX7, LRRC32, C1QTNF1, NABP1, ACTN2, MMP9, COLEC12, MYBL2, PTCH2, GRK6, SYCP2, ATP6V1C2, MRTFB, NUP210, VIM, ANLN, GXYLT2, EDIL3, MYO7A, GLRX, C1orf198, SLF2, UCHL1, CILP2, RNF19A, MYLIP, RAB9A, OLFM1, ACTA2, CEP83, FRRS1, PARM1, THBS3, MILR1, ABHD3, B3GNT9, PCOLCE2, PTGDS, TNIP2, ATP2B1, CLEC3B, MOV10, ALB, FABP5, CEBPB, VPS13C, TRANK1, TOP2A, IGFBP3, KIAA1549, RNF213, PLIN2, KIAA1958, TRIM25, SYK, ACKR4, EFHC2, TMEM45A, LYVE1, LRRC3B, TNFAIP3, CTSK, MC5R, PDK3, ISG15, ADAM19, DNAI1, KCNQ3, CMIP, ASXL3, TIMM21, RUNX2, PCDH15, DLGAP5, REEP1, NRP2, DGKQ, BLVRA, ABCA1, SGK1, CYP26B1, WDHD1, PRAM1, COL12A1, F10, PTAFR, ENTREP1, CACNB4, CARD9, CDKN1A, RASSF5, NCF4, CAMK4, TNIK, IFTAP, STOX2, SPSB1, SOCS3, GM2A, GPCPD1, FRYL
Column: 12864_2015_1778_MOESM11_ESM.xlsx-APL_Lung_3_con_high-Associated_Gene_Name

Genes (27): PCDH15, SAMD9L, DNAH9, IFIT5, SSTR4, FBP1, DDX60, IRF7, CASQ2, MYOZ1, TRIM25, TRANK1, USP39, EPSTI1, BST1, ISG15, ITGA2B, MX1, HSPA12B, CD38, COL1A2, HPGDS, MSH4, CMPK2, ATP8A2, COL1A1, RSAD2
Column: 12864_2015_1778_MOESM11_ESM.xlsx-APL_Lung_3_con_low-Associated_Gene_Name

Genes (732): HSPH1, FAM13A, ACSL6, FBXO3, WNK4, ORC3, SH3BP4, VASH1, TG, MMP9, DPYD, WNT5B, DPP10, SPATS2, ELAVL4, MITF, PROM1, ANKS4B, LUM, CD22, LRATD2, EGR1, NABP1, VWA2, ZP1, TNFSF15, LTBP2, PLEKHG1, MCMDC2, CTSB, LPCAT3, ASPN, MAPK11, ZBTB16, SBNO2, COLEC12, PRELID2, BNIP3L, LRRC8A, LY96, ADAM10, LAMC1, EPB42, EFNA1, NYX, HTATSF1, ATF3, CARD9, PSMD10, KIAA1549, ANK1, STEAP3, LGALS8, CENPC, ISG15, PTPN6, ALDH1L2, AFG2A, SLC35F3, SMTNL2, ATP6V1C2, RASGEF1A, SYT8, ALB, RGS3, DHX58, PLCL1, GSTP1, CACHD1, EPSTI1, SPRY1, DPT, GJC2, TNFRSF6B, GPM6B, IFI35, MMP2, RAPGEF5, NCF4, GRK7, FNDC5, MYORG, ELOVL7, MANSC1, RELN, NOTUM, COL12A1, APOLD1, LRP2, MXRA5, EXTL1, F10, MAPKAPK3, NEO1, MRTFB, CMTM7, TSC22D3, KIT, BUB1, ICA1, CXCR2, CKB, PRC1, CAVIN3, CDHR3, MGST1, FABP5, TMC5, FSCN1, SPIDR, ADCY8, TESC, FLT1, ACSL4, APCDD1L, GP1BA, MDGA2, RAMP3, MARCO, DSP, PSTPIP1, NIPAL4, NRGN, SPRING1, MYLK3, CCN2, RSAD2, PID1, RAB20, APIP, MAMDC2, PLAU, UTRN, AK2, FGL1, SCARA5, C1QTNF1, PROZ, GPR137B, SHCBP1, CDC42, HSP90AA1, MAST2, CTSS, TFDP2, CD274, RFFL, SERPINB10, SGCB, COL1A1, TRIM35, RNF135, VPS13C, ARG2, SHTN1, TFRC, PTGR2, VCAM1, DCXR, EXT1, NT5DC2, PLAT, C5AR2, DENND2D, DCUN1D2, CYBB, MITD1, JCHAIN, FLVCR1, S1PR1, ZBTB18, ITPK1, ASXL3, ADAM19, EPB41, KCNQ3, RPS6KL1, SPAM1, PCSK5, FAT2, VNN1, HSPA1A, ADGRG3, TNIP2, SLC30A10, EPS8L2, EVI2B, FRAS1, NFIL3, CSF2RB, HBA2, SCARB2, MERTK, KCNJ8, SOX18, NUDT5, F13A1, ZC3HAV1, WNT16, SLIT3, PLS3, SH3BP5, PLTP, NPAS2, PDE2A, MMP23B, TC2N, NT5C2, MAP3K8, INF2, KRT19, INPP4A, UCHL1, VSIG4, IL13RA1, SLC35D1, GMIP, WFDC1, DEPTOR, WHAMM, UNC13D, PTPN11, SAMHD1, GP5, DMD, ELL, VSNL1, TLR4, SLC4A11, EDAR, CTPS1, CD164, SPI1, HBEGF, NMI, XRCC6, KREMEN1, CMIP, GTF2H5, SYNM, SAMD9L, CLEC3B, POLI, CUEDC1, SOD3, DDB1, GRB10, UBE2J1, PDGFD, MYO10, DNASE2B, IGFBP3, SGSM3, PIM3, SLC25A24, MTUS2, PHACTR2, MARCHF3, CREM, TMEFF2, ADAMTS2, CSF3R, CADM3, TOX3, UQCC5, AOAH, GSTT1, PTS, NPC1, P2RX7, DCN, HTR1B, EPHA4, RHAG, RHPN2, DIPK1B, TCIM, MGP, EVA1C, LRRC24, RNF213, ATP8A2, FGFR1, MRC2, KEL, LRRC32, FMN2, FBLIM1, RIGI, ZFYVE28, FBXW4, PTPRJ, CYGB, RAB9A, ADD2, RAC3, CDH11, FN1, DUSP10, MOCS2, ADAMTS1, THAP1, SPTB, SH3RF3, COLEC10, TREM2, FNIP1, PTPRU, ALAS1, CTSK, ANO3, EDN2, LPA, DNAJA4, CRYM, HOPX, FBLN1, STK17A, MISP, FGF9, LIPG, THEMIS2, PARM1, ITGB2, KIF1A, ADGRG1, SLC29A1, IL18RAP, NCOA4, ANLN, SEMA3D, KCNK17, ADCY2, PCBD1, EPB41L4A, CDC25A, KCNQ1, TAOK3, FECH, SMOC1, NPDC1, LRATD1, BAG3, HBE1, TLN2, GPX1, STOM, PARP12, TP53I11, CCND1, CA2, EPCAM, THBS1, ZP2, C3AR1, TMOD4, WNT2B, NRBP2, FBN2, THSD7B, SCNN1A, HSPA8, TDRP, ATP5F1E, TMCC3, LPCAT2, KNSTRN, TMEM63C, GYPC, LRRC8C, ACVR2A, DLGAP5, ELAPOR2, JAM2, HCK, CD34, FSTL4, TRPC4, PTAFR, PLK1, LDLRAD4, SCPEP1, DUSP1, ADAMTS10, SLC1A6, SELP, DUSP22, MCF2L, NUAK1, GPCPD1, ARID5B, B4GALNT3, RGS4, RASD1, ARRB1, ADCYAP1R1, ABCC8, MXRA8, TMEM45A, LCP1, SAMD12, ELN, SERPINF1, GALNT15, NCF2, JAK2, CCR4, DST, RGN, SKP1, LIPM, AIF1L, STOML1, PCSK2, ARHGAP35, SLC46A3, LAMB1, ENDOD1, TLL1, ASPSCR1, ANO8, LACTB, ENPP4, THBS3, CLTCL1, HK2, SOX6, TFEC, BAG5, IL4I1, IGF2BP2, CD44, HHEX, CPE, CFHR1, CACNA1S, ACTA1, FOSL2, HP1BP3, SLC12A5, EIF2B2, SERPINI1, MAFB, DCHS1, CCDC80, LMOD1, LAMA2, OGN, OTUD1, MAP2K6, MCFD2, WDR88, TNRC6B, ATP1A1, ADK, TNFRSF11B, HMOX1, USP53, CDKN1A, MLKL, TRIM46, SOAT1, STOX2, TUBB1, PTK2B, ZYX, PRSS35, CETN3, CRISPLD2, CA13, TEN1, MX1, FNDC1, APOD, CA4, ATP11A, HEY1, AOX1, UBR2, FBH1, CILP2, FAM171A1, PTGDS, TRIM25, PTCHD1, NARF, LRP4, DGKD, F2R, VPS13B, CNGB1, CNDP2, ARSG, WDHD1, ADAMTS17, SDC4, DDHD1, RGS2, ASPG, ITGA8, SLC38A2, MECR, PRAM1, LDAF1, IFITM3, SMIM14, BRPF3, LRRC1, GFI1B, KLF6, CCDC125, TSPO2, ANKRD10, TRPM6, MECOM, BATF3, PIK3AP1, CMPK2, VDR, SLC25A4, TDRD7, PTPRF, MDFIC, CYB5R3, FGFBP1, H1-0, REEP1, ECE1, TMEM117, TGM3, KIAA1958, SLC25A22, CHAD, HRH3, IRF7, NFS1, EDN1, JAKMIP1, MYO1F, MSH4, OMG, LRRN3, SPSB1, SUCNR1, RGS10, WWC2, KDM7A, MKRN2, MMEL1, OGFR, DYSF, SLC4A4, GP1BB, SOCS1, VTN, PLVAP, TSPAN18, SLC11A1, CEBPD, IL13RA2, AGRN, CPT1A, TSPAN32, C1QB, STAB2, KLF15, SLC2A5, GPR27, WBP4, SLC3A1, JMJD6, CLIP1, FRYL, CISH, SLITRK6, IL1R2, MCOLN2, DENND11, CDO1, C1S, UNC13C, GLIPR1, ZNFX1, SLC9A7, DNAJB1, TCIRG1, SERPINH1, TGFBI, ADIPOQ, BLVRA, ODF2L, VGLL3, ABCA3, ATP12A, DRC9, SEMA3A, B3GNT7, CCL3, NPHP1, SSC4D, NTN4, CCR5, SLC25A37, FKBP5, CPZ, FAM3D, S1PR3, ADAP2, AGO2, LMNB1, MC5R, VWF, NFKBIZ, SFTPA1, HFM1, STX19, SPOCK3, SLC16A5, SYNPO2, ANXA1, MN1, ATRX, KCNS1, LRRC3B, NOX4, SHROOM1, ENDOV, F5, EDIL3, NFKBIA, RBM38, EPHA3, PHF19, SGCG, PLIN2, DLL4, SAT1, VEGFD, NT5C3A, CENPE, KBTBD11, ALDOB, SSTR1, ABCB6, PRDM1, BDH1, CARS1, RAB11FIP5, RAB32, UACA, HAS2, LITAF, FKBP10, FHL1, GCH1, PLEKHO1, IL18R1, TPRN, IGSF10, PERP, FZD10, NAAA, TIMP4, PAQR7, TGM4, JAKMIP2, HBM, PKD1, IL17RA, PDK4, DRAM1, RDH10, EFEMP1, ECRG4, PPARGC1A, HPSE, FMNL1, HTR1D, ANKRD22, CYP26B1, WNT7A, SRGN, FOS, NSD2, GLT8D2, ALDH9A1, CPAMD8, ABCA1, USP18, SELE, IFIT5, GBE1, DNAI1, DHRS13, GAS2L3, ARHGEF4, LYZ, ARHGAP32, ADAMTS12, GLIS1, MTUS1, PDZRN4, MMP11, MAGI1, TNC, CCL4, LPL, UNC5B, IGF2BP3, PER3, NT5E, AHSG, PLAC8, NR4A3, DTX3L, COXFA4, OASL, SMPD4, SULF2, HSD11B2, LPAR1, COL14A1, SLC5A8, MGST2, NR4A1, PIGV, EPS8, IGFBP2, ASS1, STAT1, MILR1, NRP2
Column: 12864_2015_1778_MOESM11_ESM.xlsx-APL_Lung_3_low_high-Associated_Gene_Name

Paper: PMC4523026 (part 3 of 3)
